Gene lists read by software from the paper's tables and supplementary files (Rummagene). Names were converted to human gene symbols, whatever the organism studied; row order is not kept.

Genes (42): ZNF461, IFNA13, ZNF331, ZNF473, CDC27, IL9, MAPK3, CSH1, COL9A1, H2AC14, HLA-DRB5, PRKACG, ZNF713, COL4A5, COL1A1, PRKACA, ZNF766, SPDYE4, PPP2R2D, CCNE1, PDGFB, TH, ZNF248, CHRNB2, ACTG1, AK6, IFNA7, IL5RA, H2AC7, RBPJ, ZNF251, PRLR, IFNA17, ZNF492, ZNF671, PARD6G, CCR3, MYC, ANAPC7, IFNA2, H2BC9, CAMK4
Column: 12859_2022_Article_5016.nxml--Genes_name
Caption: There were 90 genes selected by Grace in total, and **4**  Genes Selected by Grace-AKO in the application of prostate cancer and PSA pathwaysANAPC7AK6CHRNB2COL4A5PRLRCAMK4PPP2R2DIFNA13COL1A1RBPJPARD6GZNF766PRKACGSPDYE4PRKACAHLA-DRB5ZNF671ZNF492MAPK3ZNF461CCNE1CCR3ZNF251CSH1ACTG1THANF853CDC27H2AC14H2AC7IL9IL5RAIFNA7IFNA2FARR2ZNF248IFNA17ZNF331ZNF473ZNF713COL9A1H2BC9PDGFBMYC

Paper: PMC9664829
